Paper: PMC8253809
Source: Rummagene, which extracts columns of genes from supplementary tables. Genes are given as human symbols even where the study used another organism, and not in the table's order.

Column: 41467_2021_24168_MOESM6_ESM.xlsx-SD3a-Supplementary_Data_3a_Genes_down_regulated_in_PDOX_samples_compared_to_matched_patient_tumors_logFC_-1_adj_P_0_05
Caption: of genes associated with inflammatory response (adj. p < 2.2e−16) in PDOX (Supplementary Data **3**)  Supplementary Data 3
Genes (563): A2M A4GALT ABCA6 ABCA9 ABCB1 ABCC1 ABCC3 ABCC9 ABCG2 ABI3 ABI3BP ABLIM3 ACE ACSL5 ADA2 ADAM28 ADAMTS14 ADAMTS2 ADAMTSL2 ADAMTSL3 ADAMTSL4 ADAP2 ADGRE2 ADGRF5 ADORA3 ADRB2 AHNAK AHNAK2 AIF1 ALDH1A1 ALOX5 ALOX5AP AMPD3 ANGPT2 ANGPTL4 ANPEP ANXA11 AOAH APBB1IP APLNR APOC1 APOD AQP1 ARHGAP18 ARHGAP27 ARHGAP29 ARHGAP30 ARHGAP45 ARHGAP9 ARHGDIB ARHGEF15 ARRDC2 ATF7 ATN1 ATP8B4 AXL BAG3 BCL3 BDKRB2 BGN BHLHE41 BLNK BNC2 BTBD19 BTK C1QA C1QB C1QC C1S C1orf162 C2 C3 C3AR1 C4A C4B C5AR1 CACNA2D4 CALHM5 CARD16 CARNS1 CASP1 CASP10 CASS4 CCDC141 CCDC170 CCDC3 CCDC69 CCN1 CCN2 CCR1 CD109 CD14 CD163 CD180 CD248 CD300A CD34 CD37 CD38 CD4 CD44 CD53 CD74 CD84 CD86 CD93 CDCP1 CDH5 CDK18 CEBPD CFB CGNL1 CH25H CHI3L1 CHI3L2 CIITA CLDN11 CLDN5 CLEC7A CMKLR1 CNDP1 COL13A1 COL15A1 COL18A1 COL1A1 COL1A2 COL3A1 COL4A1 COL4A2 COL6A3 COLEC12 CRACDL CRYAB CSF1 CSF1R CSF2RA CSF3R CTSB CTSH CTSS CX3CR1 CXCL16 CXCL8 CYBA CYBB CYP1B1 CYSLTR2 CYTH4 CYTIP DAAM2 DAB2 DAPP1 DEF6 DENND3 DEPP1 DIPK2B DOCK5 DOCK6 DOCK8 DSP DUSP1 DYSF ECM1 EDN1 EGFL7 EGR1 EGR2 EGR3 EHD2 ELL2 ELOVL7 EMCN ENG ENPEP ENTPD1 EPAS1 ERG ERMN ESAM EVI2A EVI2B F13A1 FAM107A FAM124B FAM20A FBP1 FCER1G FCGBP FCGR1A FCGR2A FCGR2B FCGR3A FERMT3 FGD2 FGD5 FGL2 FGR FHL5 FILIP1L FKBP5 FLI1 FLNC FLT1 FLT4 FLVCR2 FMN1 FMNL1 FN1 FOS FOSB FOSL2 FOXF2 FPR1 FYB1 GADD45B GAS6 GBP2 GBP4 GFAP GGT5 GIMAP1 GIMAP4 GIMAP5 GIMAP6 GIMAP8 GLDN GLIPR1 GLRX GMFG GPNMB GPR160 GPR183 GPR34 GPR65 GPRC5A GPSM3 GRAP GSN HAVCR2 HBA1 HBA2 HBB HCK HCLS1 HEYL HIF3A HIVEP3 HK2 HK3 HLA-DMA HLA-DMB HLA-DOA HLA-DPA1 HLA-DPB1 HLA-DQA1 HLA-DQB1 HLA-DRA HLA-DRB1 HLA-DRB5 HMCN1 HMOX1 HRH2 HSPB8 HSPG2 ICAM1 ICOSLG IFITM1 IFITM2 IGF1 IGFBP7 IGSF6 IKZF1 IL10RA IL13RA1 IL15 IL16 IL18 IL1R1 IL32 IL4R IL6R IL7R INPP5D IRAG2 IRAK3 IRF5 IRF8 IRS2 ISLR ITGA1 ITGA11 ITGA8 ITGAL ITGAM ITGAX ITGB2 ITGB4 ITIH5 ITPKB JAK3 JPH2 KANK3 KCNE3 KCNMB1 KCNQ1 KDR KLF2 KLHL6 KNDC1 KYNU LAIR1 LAMA2 LAMC3 LAPTM5 LAT2 LCP1 LCP2 LGALS9 LILRB4 LMOD1 LOX LOXL2 LRP2 LRRC25 LRRC32 LRRC55 LSP1 LST1 LTBP2 LTBP3 LUM LXN LYL1 LYZ MACC1 MAFB MAG MAN1C1 MAP3K8 MAP7 MAST3 MGP MICAL2 MLKL MMP28 MMRN1 MMRN2 MOG MPEG1 MRC1 MS4A4A MS4A6A MS4A7 MSR1 MVP MXRA5 MYADM MYLK MYO1D MYO1F MYOF NBEAL2 NCF2 NCKAP1L NCOR2 NDRG1 NFAM1 NFATC2 NFIC NFKBID NLRP3 NNMT NOSTRIN NOTCH3 NPC2 NPL OLFML2A OLFML2B OLFML3 OLR1 OSCAR P2RY12 P4HA2 PAMR1 PAPLN PAQR5 PARP15 PARVG PCDH12 PDGFB PDGFRB PDK4 PEAR1 PER1 PIK3AP1 PIK3CG PIK3R5 PLA2G7 PLB1 PLBD2 PLCB2 PLCG2 PLEK PLXDC2 PLXND1 PNPLA7 PPP1R13L PRDM1 PRELP PRIMA1 PRKCH PTAFR PTGER4 PTGS1 PTPN22 PTPN7 PTPRB PTPRC PXN PYCARD RAB20 RASGRF2 RASGRP3 RASL12 RBM47 RCSD1 RFTN1 RGS1 RGS10 RGS5 RHBDF2 RIN3 RIPOR1 RNASE1 RNASE6 RNASET2 RNF144B ROBO4 RUNX2 S100A10 S100A11 S1PR3 SAMSN1 SASH3 SCARF1 SCIN SDS SELPLG SEMA3G SERPINA1 SERPINA3 SERPINB9 SERPINE1 SERPING1 SH3BP5 SH3TC1 SH3TC2 SHE SIGLEC10 SIPA1 SIRPB1 SLA SLC11A1 SLC15A3 SLC16A3 SLC16A6 SLC2A5 SLC31A2 SLC37A2 SLC38A11 SLC44A3 SLC49A3 SLC6A12 SLC6A16 SLC7A7 SLC7A8 SLCO2A1 SLCO2B1 SLFN5 SNED1 SOCS3 SP100 SP140 SPI1 SPINT2 SPOCD1 SPP1 SRGN SRPX2 SRRM2 SSC5D ST14 STAB1 STC1 STING1 STX16 STXBP2 SUSD2 SUSD6 SYK SYNPO SYNPO2 SYTL3 TAGAP TAGLN TAL1 TBXAS1 TCIRG1 TFCP2L1 TFEC TGFB1 TGFBR2 TGM2 THBD THEMIS2 TIE1 TIPE3 TLR1 TLR2 TLR5 TM4SF18 TM6SF1 TMC6 TMEM106A TMEM119 TMEM144 TMEM176A TMEM204 TMEM273 TNFRSF10A TNFRSF10D TNFRSF11A TNFRSF1B TNFSF10 TNS1 TNS2 TNXB TP53INP2 TPP1 TREM2 TRPM2 TRPV2 TTN TYMP TYROBP UNC13D UNC5B USP53 VAMP8 VASN VAV1 VSIG4 VSIR VWF WAS WASF2 WDFY4 ZBTB16 ZFHX3 ZFP36 ZFP36L2 ZMYND15 ZNF366

Column: 41467_2021_24168_MOESM6_ESM.xlsx-SD3c-Supplementary_Data_3c_Genes_up_regulated_in_PDOX_samples_compared_to_matched_patient_tumors_logFC_1_adj_P_0_05
Caption: of genes associated with inflammatory response (adj. p < 2.2e−16) in PDOX (Supplementary Data **3**)  Supplementary Data 3
Genes (116): ARHGEF39 ASF1B ASPM AUNIP AURKB BIRC5 CCNA2 CCNB2 CDC25A CDCA3 CDCA5 CDCA7 CDK1 CELF4 CENPA CENPH CENPM DDIAS DEPDC1 DLGAP5 DLX1 DTL E2F1 E2F2 ECT2 ELAVL2 EME1 ERCC6L EXO1 FAM111B FANCI FBXO5 GABRA4 GINS2 GLRA2 H1-2 H2AC11 H2AC12 H2AC16 H2AC18 H2AC19 H2AC20 H2AC21 H2AC25 H2AC4 H2AC7 H2AC8 H2AZ1 H2BC17 H2BC18 H2BC21 H2BC26 H2BC3 H2BC5 H2BC9 H3C1 H3C10 H3C11 H3C13 H3C14 H3C15 H3C2 H3C3 H3C4 H3C7 H3C8 H4C1 H4C11 H4C12 H4C13 H4C14 H4C15 H4C2 H4C3 H4C4 H4C5 H4C8 HES5 HES6 HMGB2 HMGB3 HPCA KIF15 KIF20A KIF2C KIFC1 KPNA2 LRRC10B MAD2L1 MCM10 MCM7 MXD3 NCAPG NCAPH NDC80 NEIL3 NEK2 NUF2 NUSAP1 OIP5 PBK PCLAF PCSK2 PIMREG PRC1 PTTG1 SKA1 SKA3 SPC24 TEDC2 TOP2A TTK UBE2C UBE2T WDR76 ZNF367

Column: 41467_2021_24168_MOESM5_ESM.xlsx-SD2a-Unnamed_1
Caption: and potentially pathogenic germline mutations were identified for tumors with matched germline samples for 16/**2**  Supplementary Data 2
Genes (38): ACVR1 ATRX BCOR BCORL1 BRAF CCND1 CCND2 CCND3 CDK4 CDK6 CDKN2A CDKN2B EGFR FBXW7 FGFR1 H3-3A H3-4 H3C1 H3C10 H3C12 H3C13 H3C2 H3C4 MET MSH2 MSH6 MYC MYCN NF1 NTRK1 NTRK2 NTRK3 PDGFRA PIK3CA PIK3R1 PMS2 PPM1D TP53

Column: 41467_2021_24168_MOESM5_ESM.xlsx-SD2b-Unnamed_3
Caption: and potentially pathogenic germline mutations were identified for tumors with matched germline samples for 16/**2**  Supplementary Data 2
Genes (36): ACVR1 ATRX BCOR BCORL1 BRAF CCND1 CCND2 CCND3 CDK4 CDK6 CDKN2A EGFR FBXW7 FGFR1 H3-3A H3-4 H3C1 H3C10 H3C12 H3C13 H3C2 H3C4 MET MSH2 MSH6 MYC NF1 NTRK1 NTRK2 NTRK3 PDGFRA PIK3CA PIK3R1 PMS2 PPM1D TP53

Column: 41467_2021_24168_MOESM5_ESM.xlsx-SD2c-Unnamed_5
Caption: and potentially pathogenic germline mutations were identified for tumors with matched germline samples for 16/**2**  Supplementary Data 2
Genes (1126): AASDH ABCA1 ABCA10 ABCC3 ABCC5 ABCE1 ABCG2 ABL1 ABR ACBD5 ACER3 ACIN1 ACO2 ACOX2 ACP6 ACR ACSBG2 ACSS1 ACTR8 ACVR1 ACVR2B ADAD1 ADAD2 ADAM10 ADAMDEC1 ADAMTS13 ADAMTS14 ADAMTS6 ADAMTS7 ADAMTSL4 ADAP1 ADCY2 ADD1 ADGRD2 ADGRF3 ADGRV1 AEBP1 AFDN AFF1 AGL AGO3 AGT AJAP1 AK9 AKAP3 AKR1B15 ALDH3A1 ALDH3B2 ALKBH1 ALMS1 ALPK3 ALPP AMHR2 AMOT ANGPTL2 ANK2 ANKRD17 ANKRD26 ANO7 ANTXR2 AP3B2 AP4E1 AP5Z1 APBB1 APOBR AQP2 AQP7 AR ARHGAP23 ARHGAP25 ARHGAP29 ARHGEF28 ARID1A ARID1B ARID2 ARID4A ARIH1 ARSB ART4 ASB1 ASB8 ASH1L ASXL1 ASXL2 ATAD2 ATAD5 ATG9B ATMIN ATP11C ATP13A3 ATP13A4 ATP2B3 ATP6V1B1 ATP9A ATPAF1 ATRN ATRX ATXN1 AUH AUTS2 AXIN1 BARHL2 BCL10 BCL11B BCL2L10 BCOR BEAN1 BEND2 BICRAL BIK BIRC6 BMPER BMS1 BNIP3 BNIP3L BPIFB6 BRAF BRPF3 BRSK1 BSN BTBD3 BTBD6 BTN2A2 BTNL3 C10orf71 C16orf82 C18orf63 C1D C1QB C1S C2 C3 C4orf17 C5 C6orf132 C8orf58 CABP1 CACNA1C CACNA1F CACNA1H CACNA1I CACNG8 CADPS2 CAPG CAPNS1 CARD11 CARM1 CARNMT1 CASKIN1 CASP8AP2 CASQ2 CATSPERD CBARP CBL CCDC175 CCDC181 CCDC28A CCDC30 CCDC6 CCNG1 CCNL2 CCNP CCPG1 CD81 CD82 CD93 CDAN1 CDH16 CDH22 CDHR3 CDK1 CDK13 CDK8 CDKN2A CEBPA CEL CELF3 CEP170 CEP192 CEP295 CERKL CFAP100 CFAP119 CFAP184 CFAP251 CFAP91 CHD3 CHD7 CHD8 CHD9 CHERP CHIA CHRD CHST3 CHUK CLCN6 CLEC4A CLIC6 CLIP2 CLIP4 CLOCK CLSPN CLTCL1 CNGA4 CNKSR2 CNNM4 CNP CNPY3 CNTN5 CNTNAP4 COL14A1 COL18A1 COL22A1 COL27A1 COL4A1 COL4A2 COL4A4 COL5A1 COL6A5 COL7A1 COLQ COPS9 COQ9 CORO2A COX6B1 CPED1 CPNE5 CPS1 CPXM2 CRNN CRTC1 CRYBG2 CSAG1 CSF1 CSF2RB CSMD3 CSPG4 CTCFL CTNND2 CXCL11 CXCR3 CXCR4 CXXC1 CYGB CYP19A1 CYP21A2 CYP4V2 CYP8B1 DAB1 DACT2 DBNDD2 DBR1 DCAF12L2 DCAF8L2 DDI1 DDX11 DDX18 DDX5 DDX54 DDX59 DEFB126 DEK DENND1A DEPDC5 DHRS4 DHX34 DHX37 DIAPH1 DIO3 DISP1 DKC1 DLG1 DLX2 DLX6 DMD DMXL1 DNAAF8 DNAH1 DNAH11 DNAH12 DNAH14 DNAH2 DNAH9 DNAJA2 DNAJC11 DNAJC13 DNAJC2 DNHD1 DNMT3L DOCK7 DOCK8 DOK4 DRC11 DRC3 DRC7 DRD2 DRICH1 DROSHA DSC3 DSG1 DSPP DST DSTN DUOX1 DUSP11 EDC4 EDF1 EDIL3 EFCAB3 EIF3A EIF3J EMX1 EMX2 EN1 ENAM ENPP5 EP400 EPHB4 EPPK1 ERC1 ERICH6 ESR1 ESX1 ETNPPL ETV1 EVC2 EXOC2 EYS F13A1 F5 F8 FABP12 FAM120C FAM131B FAM135A FAM171A2 FAM186A FAM221A FAM90A10 FAM9A FANCM FAT2 FBF1 FBXL12 FBXO38 FBXO6 FGD2 FGD4 FGF10 FGF19 FGFR1 FGFR2 FHDC1 FHIP2A FHOD1 FHOD3 FLG FLRT1 FLT1 FLYWCH1 FMN2 FMR1 FNDC1 FNDC7 FOXB2 FOXC2 FOXD1 FOXI3 FOXO3 FOXP2 FOXP3 FRAS1 FSIP2 FSTL5 FUT3 FUT9 FXR2 FZD6 GAB2 GABBR1 GABRB2 GAL3ST2 GAL3ST3 GAP43 GARRE1 GATA6 GC GDF1 GDF6 GGA1 GGCT GHDC GIGYF1 GIGYF2 GIMAP1-GIMAP5 GIMAP7 GK GLCCI1 GLDC GNL2 GNPAT GOLGA6A GOLGA6L1 GOLGB1 GOLT1A GPBP1L1 GPI GPR37L1 GPR4 GPR84 GPRASP2 GRHL3 GRIP2 GRK5 GRM5 GTF2F1 GTF2IRD1 GTF3C5 GUCY2F GXYLT1 GYS2 GZF1 H3-3A H3C1 H6PD HCRTR1 HDGFL2 HDGFL3 HECTD2 HECW1 HERC3 HEXD HHIPL2 HHLA2 HIBADH HIP1 HIRA HJV HK3 HLA-DPB1 HMCN1 HNRNPA1 HNRNPH1 HOXA13 HOXB3 HOXD11 HOXD8 HP HTATSF1 HVCN1 ICE1 ID4 IDE IER5L IFNAR1 IFNE IFRD2 IFT140 IGF2 IGFN1 IGSF9B IL1R1 IL1RAPL2 IL22RA1 IL27 IL2RB IL32 IL40 IL9R IMMT IMPG1 INA INAVA INF2 INHBA INPP5A INTS15 INVS IPO7 IQGAP2 IREB2 IRF2BP2 IRS1 IRS2 IRS4 ISG20L2 ITGB4 ITIH5 ITM2B ITPRIPL1 JCAD JPH3 KANSL1L KAT6B KAT7 KAZN KCNH8 KCNMA1 KCNN2 KCNN3 KCNQ4 KCTD1 KDM3B KDM5A KDM6A KEL KHDC4 KIAA0930 KIAA1549 KIAA2013 KIF14 KIF21A KIF23 KIF24 KIF26A KIF26B KIF3A KIF7 KIFBP KIFC3 KLHDC7B KLHL11 KLHL34 KLHL38 KMT2A KNOP1 KNTC1 KREMEN1 KREMEN2 KRT10 KRT23 KRT32 KRT6A KRT6C KRT75 KRTAP2-2 KRTAP5-4 KSR1 LAMA4 LAMTOR1 LAP3 LAPTM4B LCN1 LCORL LHX4 LILRB3 LIMCH1 LMBR1 LMTK2 LMX1A LNPK LOXL1 LPO LRIG2 LRP6 LRRC14 LRRC73 LRWD1 LSM14A LUC7L2 LY75 LY75-CD302 LYPD6B MACF1 MAGEB16 MAGEC1 MAGED4 MAGI1 MAML3 MAMLD1 MAP10 MAP2 MAP2K1 MAPK1 MAPK4 MARK1 MAST1 MBTPS2 MCMBP MDFI MDN1 MED12 MED15 MEF2A MEGF11 MEGF9 METTL16 MGAM MIA2 MICAL3 MIDEAS MIS18BP1 MKI67 MLEC MMP17 MMP3 MN1 MNDA MOB1A MOGAT1 MORC1 MORC3 MORN1 MPL MREG MRPS2 MS4A7 MSRA MSRB3 MTCH2 MTMR10 MTOR MTR MTTP MUC16 MUC22 MUC4 MUC5B MUC6 MVB12B MYC MYH11 MYH8 MYH9 MYLK MYLK4 MYO15A MYO1B MYO1G MYRF MYT1 MYT1L NALF2 NAP1L2 NAP1L5 NAT10 NBAS NBPF14 NBPF3 NCF1 NCOA6 NDUFA13 NDUFV3 NEBL NECTIN2 NECTIN3 NEDD1 NEFL NEK1 NEO1 NFATC1 NFYC NIBAN1 NKX2-5 NLK NLRC3 NLRP7 NOB1 NOD2 NOS1AP NOSTRIN NPBWR2 NPTX2 NR2F1 NRG2 NRXN1 NSUN5 NTRK1 NUCB2 NUDCD1 NUDT22 NUDT6 NUFIP2 NUP133 NUP210L NUP214 NUP50 NVL NWD1 NXPE2 OBI1 OBSCN OCA2 OLIG1 OMA1 OR11G2 OR11H1 OR1L3 OR1M1 OR2AK2 OR2D3 OR2W1 OR4A16 OR4N2 OR4X2 OR52I1 OR52K1 OR5D18 OR5M3 OR6C75 OR6V1 OR7E24 OR8J3 ORC4 OSBPL5 OTOF OTOGL OTOP1 P2RY2 P3H2 PABPC1 PABPC4L PAFAH1B1 PAK5 PALM2AKAP2 PAPSS2 PARD3B PASD1 PCARE PCDH10 PCDH15 PCDHA1 PCDHB7 PCDHB9 PCED1A PCLO PCNT PCNX2 PDCD6IP PDE11A PDGFRA PDIA4 PER2 PGLS PGPEP1 PGR PHC1 PHF12 PHF8 PIK3CA PIK3R1 PIP4P2 PKD2 PLA2G3 PLA2R1 PLCG2 PLEC PLEKHH3 PLIN4 PLK2 PLXNA2 PMEL PNPLA7 POF1B POFUT2 POLI POLR3GL POMGNT2 POTEA POTEF POU3F2 POU3F3 POU6F2 PPAT PPFIA4 PPM1D PPP1CC PPP1R12C PPP1R18 PPP2R5A PPWD1 PRDM10 PRDM2 PRDM8 PRDM9 PREX2 PRG4 PRKAA2 PRKCH PRKN PRKRA PRM3 PROKR1 PROKR2 PROX1 PRPH PRR29 PRRC2A PRRC2C PRRT1 PRSS35 PRTG PSIP1 PSMB11 PSORS1C1 PTEN PTH2 PTMA PTPN11 PTPN23 PTPRC PTPRG PTPRH PTPRJ PTPRN PURA PWP2 PWWP2B R3HDML RAB11FIP1 RAD50 RAG1 RAI14 RAI2 RALYL RANBP1 RANBP2 RANBP6 RANGAP1 RASA3 RASSF6 RB1 RBFOX1 RBM10 RBM12 RBM23 RBM47 RBMS3 RBMXL1 REEP1 RELN RET REV3L REXO4 RFC1 RFWD3 RFX2 RFX6 RGS4 RHBDF1 RHD RHOBTB1 RNASE9 RNF123 RNF145 RNF19A RNPC3 RP1L1 RPGRIP1 RPS6KA5 RPTN RREB1 RRH RTL5 RTN4R RUNX2 RXRB RYR3 S1PR3 SAGE1 SALL1 SAMD9 SAP18 SAP25 SASH3 SCAF11 SCAF4 SCAF8 SCRT2 SEC14L5 SEH1L SELP SEMA4B SEMA5B SEMA7A SERINC2 SETD1B SETD5 SF1 SF3A1 SGIP1 SH2B1 SH3BP5 SH3PXD2B SHANK1 SHC1 SI SIGLEC8 SIMC1 SIPA1L1 SIX3 SKIL SKP2 SLAIN2 SLAMF9 SLC12A2 SLC18B1 SLC20A1 SLC22A23 SLC24A1 SLC24A3 SLC26A11 SLC30A2 SLC31A1 SLC35A4 SLC37A3 SLC45A4 SLC9A5 SLITRK5 SLMAP SLTM SMARCA2 SMARCC2 SMC6 SMG1 SNAP91 SNAPC3 SND1 SNRK SNX27 SOS1 SOX11 SOX8 SP1 SP4 SP8 SPAG1 SPANXN1 SPAST SPATA31A6 SPATA31C1 SPATA31C2 SPDYE3 SPECC1L SPEF2 SPESP1 SPG21 SPINK5 SPOCK2 SPTBN2 SPTBN4 SPTLC3 SREBF2 SREK1 SRP14 SRP68 SRSF4 SSC5D STAT3 STAT5B SUPT4H1 SUZ12 SV2A SWAP70 SYNE1 SYNE2 SYNJ2 SYNRG TAMALIN TAOK1 TAS1R1 TAS1R3 TBC1D21 TBC1D24 TBC1D30 TBCC TBR1 TCEAL1 TCERG1L TCHH TCIRG1 TCOF1 TDRD5 TDRD9 TEK TERF2IP TEX101 TEX15 TFIP11 TG TGFBR2 TGFBR3 TGM4 TGOLN2 THAP11 THRB THSD7A TLL1 TM9SF3 TMC4 TMC6 TMC7 TMCC2 TMED2 TMEM119 TMEM132A TMEM132B TMEM151B TMEM161A TMEM185A TMEM234 TMEM244 TMEM245 TNFAIP2 TNFRSF9 TNFSF15 TNRC18 TNS1 TOP2A TOPAZ1 TOX3 TP53 TRAF1 TRIM17 TRIM33 TRIM41 TRIOBP TRIP11 TROAP TRPC4 TRPM4 TRPV2 TRRAP TSC1 TSC22D1 TSNARE1 TSPOAP1 TTC36 TTF1 TTN TULP2 TWF1 TWF2 TXNDC11 TYK2 TYMP UBB UBE2H UBE3C UBQLN3 UGGT2 UGT2B17 UNCX UPB1 UPK3B USP11 USP24 USP34 USP37 USP53 USP54 USP7 USP8 UST VARS2 VAT1 VBP1 VGLL3 VILL VLDLR VPS13A VPS16 VPS50 VPS54 VSIG8 VWA5B2 WAS WDR89 WDTC1 WIPF3 WNK1 WNK4 WNT2 WRAP53 WRN WWP2 XKR6 XPO6 XPOT YTHDC1 YWHAE YY1 ZBTB40 ZBTB6 ZBTB7A ZBTB7C ZBTB8A ZC3H12A ZC3H4 ZDBF2 ZEB1 ZFAND4 ZFHX3 ZFHX4 ZFP36L1 ZFP57 ZFPM2 ZFTA ZFY ZIC5 ZMIZ1 ZMYM2 ZMYM5 ZMYM6 ZNF106 ZNF185 ZNF200 ZNF281 ZNF398 ZNF429 ZNF469 ZNF474 ZNF521 ZNF526 ZNF622 ZNF703 ZNF717 ZNF791 ZNF814 ZNF839 ZNF853 ZNF99 ZNRF3 ZP2 ZRANB3 ZSWIM6

Column: 41467_2021_24168_MOESM5_ESM.xlsx-SD2d-Unnamed_8
Caption: and potentially pathogenic germline mutations were identified for tumors with matched germline samples for 16/**2**  Supplementary Data 2
Genes (1052): ABCA13 ABCA2 ABCA4 ABCC10 ABCC2 ABCF3 ABCG8 ABHD3 ABL1 ACACB ACADM ACAN ACBD5 ACE ACER3 ACIN1 ACOX3 ACSM4 ACSS1 ACTL7B ACVR1 ACVR1B ADA2 ADAMTS19 ADAT1 ADAT3 ADCY6 ADGRA3 ADGRE3 ADGRF5 ADGRL1 ADGRV1 ADNP2 ADRA2B AFAP1 AFF3 AGAP6 AGTPBP1 AHCTF1 AHNAK AHNAK2 AHSP AK5 AKAP12 AKAP8 AKAP8L AKNA ALG2 ALK ALKBH1 ALPK2 ALS2 AMBRA1 AMY2B ANKLE2 ANKMY2 ANKRD11 ANKRD18B ANKRD24 ANKRD26 ANKRD36 ANKRD36B ANKRD9 ANO6 ANP32E ANXA7 AP3D1 AQP11 AQR ARHGAP29 ARHGAP5 ARHGDIA ARHGEF25 ARHGEF40 ARHGEF5 ARID1A ARSK ASPG ASPM ASPN ASPSCR1 ASXL2 ATCAY ATG101 ATG4C ATN1 ATP6V1B1 ATP6V1B2 ATR ATRX ATXN1 ATXN2 ATXN3 AVPR1A AXIN1 B4GALNT2 B4GALNT3 B9D1 BANF2 BAP1 BAZ1A BBC3 BBS9 BCAR3 BCL10 BCL11A BCL9 BCO1 BCOR BCR BEST4 BIRC3 BMP2K BRAF BRCA1 BRCA2 BRD3 BRDT BRWD1 BTBD8 C10orf71 C12orf75 C1QTNF4 C1orf167 C2orf15 CA11 CABYR CACNA1C CACNA1G CACNA1H CACNG3 CADPS2 CARMIL1 CARMIL2 CATSPERQ CBARP CBFA2T3 CBL CCAR2 CCDC121 CCDC127 CCDC18 CCDC57 CCER2 CCL2 CCL27 CCN2 CCNB3 CCNF CCT6A CCT7 CD1E CD36 CD40 CDC42EP1 CDC73 CDH23 CDH3 CDK5RAP3 CDKN2A CEL CELA1 CELSR1 CEMIP2 CEP120 CEP128 CEP152 CEP192 CEP350 CEP57 CFAP210 CFAP43 CFAP44 CFHR5 CGAS CGREF1 CHD3 CHD6 CHD9 CHRNB3 CLEC18C CLEC4M CLIC6 CLMN CMTR2 CNGA3 CNKSR2 CNOT1 CNOT3 CNTNAP3B COG7 COL13A1 COL18A1 COL1A1 COL22A1 COL4A3 COL4A6 COL5A2 COLEC10 CORO7 CPN1 CPO CRACD CRACR2A CREBBP CRELD1 CRYBG2 CSHL1 CSMD1 CSMD3 CSPG5 CTAGE1 CTAGE4 CTAGE9 CTIF CTR9 CYB5D2 CYLC1 CYP17A1 CYP26A1 CYP2A6 CYP2C8 CYP2F1 CYP2R1 CYP3A43 CYP4F2 DBX1 DCAF6 DCC DDX18 DDX20 DDX21 DDX3X DDX49 DDX60L DEF8 DEFB132 DELE1 DENND4A DFFA DHX29 DHX38 DIAPH1 DIDO1 DIXDC1 DNAH10 DNAH5 DNAJC12 DNHD1 DNM3 DNMT1 DNMT3B DOCK11 DOCK2 DOCK6 DOCK9 DPEP3 DPH1 DPH5 DPP3 DPP7 DRC5 DRC9 DSG1 DSG4 DSPP DSTYK DYSF E2F7 ECT2L EDDM3B EGFLAM EIF2B2 EIF3I ELFN2 ELL2 ENOX1 ENTPD5 ENTREP2 EOMES EP300 EPAS1 EPHA1 EPHA7 EPHB2 EPHB3 ERBB4 ERCC6 ERFE ERI2 ERICH3 ERICH6B ESX1 ETNK1 ETV3 EVX1 EXO1 EXPH5 EZHIP F12 F5 FAAH2 FAM120B FAM135B FAM13C FAM149B1 FAM171A1 FAM174B FAM178B FAM186A FAM47A FAM53C FAM81B FANCB FANCC FANCD2 FANCM FARP2 FAT1 FAT2 FAT4 FATE1 FBXL12 FBXO10 FBXO28 FBXO43 FCAMR FCGBP FDFT1 FGFR1 FH FHIT FIP1L1 FKBP11 FKRP FLG FLT3 FMN2 FMNL1 FNDC1 FNIP1 FOXO1 FOXO3 FRAS1 FREM1 FRG1 FRYL FSD2 FUT5 FUT6 FUZ FZD5 GAA GAREM2 GARIN1A GARNL3 GATAD2B GBP1 GCC2 GCM1 GCN1 GFER GFUS GIGYF2 GIPC3 GIT2 GK GLMP GMEB2 GNA12 GNA13 GNAL GOLGA3 GOLGA6B GOLGA6C GOLGA6L1 GOLGA6L10 GOLGA6L4 GOLGA8M GOLGA8O GORASP2 GPATCH1 GPATCH3 GPATCH8 GPN3 GPR183 GPRASP2 GPRC6A GPRIN1 GRHL3 GRINA GRM1 GSTM2 H2BC9 H3-3A H3C13 H3C2 HABP2 HACL2 HAVCR1 HDGFL2 HEBP1 HERC2 HEXA HGF HIPK1 HLA-A HLA-DRB1 HMCN1 HNF1A HOMEZ HOXB1 HOXC11 HOXD1 HRCT1 HRNR HSPA12A HSPA8 HSPA9 HTRA4 IAH1 IARS1 IFI27 IFNA6 IFT38 IFT88 IGFN1 IGSF10 IGSF3 IKBIP IL10RA IL17RD IL17RE ILK INCENP INSM2 INTS13 IPO13 IRAG1 IRF3 IRF5 ITGA2B ITGA6 ITGA7 ITGB2 ITIH6 ITPKC ITPRID1 ITSN2 IVL JARID2 JMJD1C JUP KANK2 KAT6A KAT6B KAT8 KBTBD11 KCNB1 KCNH4 KCNH8 KCNJ1 KCNJ9 KCNK13 KCNK5 KCNQ3 KCNU1 KCTD15 KCTD18 KDELR2 KDM3B KDM4B KDM5A KDM5C KDM6A KHNYN KIAA0040 KIAA0408 KIAA1210 KIF13A KIF15 KIF25 KIF6 KIT KLHL23 KLK1 KLRC1 KMT2C KMT5B KRT24 KRT6A KRT73 KRT78 KRT9 KRTAP10-2 KRTAP10-7 KRTAP23-1 KRTAP4-1 KRTAP4-7 KRTAP4-8 KRTAP5-3 KRTAP5-4 KRTAP9-7 KYNU L1TD1 LAD1 LAMA1 LAMB1 LAYN LDLRAP1 LILRA1 LILRB5 LIMCH1 LIPA LMNTD2 LOX LPIN3 LRFN3 LRP12 LRP1B LRP2 MACF1 MADCAM1 MAEA MAG MAGEB6 MAGEC1 MAGEE1 MAP3K4 MAP4 MAP7D3 MAPK15 MAPK7 MARS2 MASP2 MAST2 MATN2 MBD2 MCC MCF2L MCM6 MCOLN3 MECOM MED12 MED16 MED22 MED31 MEF2C MEGF6 METTL15 MFN2 MFSD6L MGA MGAM MIA3 MICAL3 MID1IP1 MIIP MINAR1 MIPEP MIS18BP1 MISP MITF MLLT3 MMUT MORN1 MPP2 MRE11 MRGPRX1 MRPL44 MS4A8 MSH3 MSH6 MSMB MSMO1 MST1R MTMR4 MTOR MUC12 MUC13 MUC16 MUC19 MUC2 MUC20 MUC22 MUC3A MUC4 MUC5B MUC6 MUCL3 MVK MYBPC2 MYC MYH8 MYL9 MYO19 MYO1D MYO1H MYO7A MYT1 NACAD NAT14 NAV2 NBEA NBPF10 NBPF12 NBPF14 NBPF15 NCAPD3 NDST4 NEFH NF1 NFATC1 NFE2L1 NHLRC3 NHS NIBAN2 NIPBL NOBOX NOD1 NOMO3 NOP9 NOTCH2 NOTCH4 NOVA1 NOX3 NPAT NPC1 NPIPA3 NPNT NPRL3 NRAP NRXN2 NSD2 NTHL1 NTSR2 NUDT19 NUDT22 NUMA1 NUP62 NUP98 NUTM2G NXF2 NXNL1 NXPE4 NYNRIN OBSCN ODF1 OFD1 OR10T2 OR11H2 OR1G1 OR2A5 OR2B11 OR2F2 OR2L13 OR2M5 OR2T35 OR4C15 OR4F21 OR51E2 OR6C75 OSBPL3 OTOG OTUD1 OTUD7A OTUD7B OTX1 OVCH1 P2RX1 P2RX4 PABPC1 PABPC1L PAIP1 PAK2 PANK3 PAPOLB PAPOLG PAPSS2 PAXBP1 PCDH7 PCDH9 PCDHA4 PCDHB12 PCDHB15 PCDHB16 PCDHB6 PCDHB7 PCDHGA1 PCDHGA9 PCSK5 PDCD6 PDE3B PDGFRA PDGFRL PDX1 PDXK PDZD2 PELI3 PEX11G PFKL PGLS PGM3 PGR PHF20L1 PHF7 PIK3CA PIK3R3 PIK3R4 PKD1L1 PKDREJ PLA2G15 PLCB1 PLCB2 PLCD1 PLD5 PLIN4 PMS2 PNLIPRP3 PNN POLG POLG2 POLI POLK POLR1A POLR2A POMGNT2 POSTN POTEB POTEF POTEG POTEI POTEM POU6F1 PPEF2 PPFIA4 PPIP5K2 PPP4R4 PPP5C PRAMEF1 PRAMEF14 PRAMEF19 PRAMEF6 PRB4 PRIM2 PRKAA1 PRMT8 PROX1 PRR21 PRSS12 PSG1 PSKH1 PSMB9 PSMD3 PTCH1 PTCHD3 PTGER3 PTGR3 PTPN23 PTPRF PTPRO PTPRS PTRH1 PXDNL QNG1 QRICH2 QSER1 QSOX1 RAB26 RAD50 RANBP2 RAPGEF2 RARRES1 RASA4B RASAL1 RBFA RCHY1 REEP6 REG3G RELN REM1 REPS2 RESP18 REST RETREG1 RETSAT REV3L REXO1 RGL3 RGPD3 RGPD8 RHOT2 RHOXF2B RIN2 RIPK4 RLIM RNASE8 RNF19B RNF213 ROBO2 RP1L1 RPL10 RPL14 RPL22 RPL3L RPS6KA1 RPTN RTF1 RTTN S1PR5 SALL1 SAMD4A SAPCD1 SART3 SASH1 SATL1 SAXO2 SBSN SCMH1 SCN10A SCN3A SCN5A SCNN1B SCRN1 SCRN2 SDCBP2 SEC16B SERINC1 SERINC2 SERPINA5 SERPINB3 SERTM1 SETBP1 SETD1B SETD4 SFI1 SGIP1 SGSM3 SH2B3 SH2D2A SH2D6 SH3BP4 SHROOM4 SIGLEC1 SIGLEC6 SIRPB1 SIX4 SKA3 SLC12A6 SLC13A3 SLC15A2 SLC26A5 SLC28A2 SLC38A6 SLC44A4 SLC45A4 SLC46A2 SLC5A12 SLC5A6 SLC6A6 SLC7A6OS SLC7A7 SLC9B1 SLC9C1 SLCO1B3-SLCO1B7 SLCO5A1 SLIT3 SLX4 SMAP2 SMARCA4 SMG1 SMYD4 SNAPC4 SOBP SON SOX2 SPDYE2 SPDYE6 SPRR3 SPTBN5 SRCAP SREBF1 SRGAP3 SSBP4 SSC5D SSH2 STAG1 STRIP2 STRN3 SUN2 SUPT20H SUZ12 SWI5 SYK SYNE2 TAF1L TAF4B TAS2R16 TBC1D31 TBC1D3H TBC1D5 TBX1 TCF19 TCF3 TCP11L2 TERT TET2 THAP11 THAP12 THBS1 TJP3 TLR1 TMC4 TMEM127 TMEM131L TMEM184A TMEM82 TMEM87B TMPRSS13 TNFAIP8 TNFRSF11A TNFRSF17 TNFRSF25 TNRC18 TNRC6A TP53 TPRX1 TPSAB1 TPX2 TRAF7 TRAK1 TRAPPC9 TREM1 TREML4 TRIM14 TRIM27 TRIM50 TRIM77 TRIP12 TRIR TRMT44 TRPA1 TRPC3 TRPC6 TRPM5 TSNARE1 TSPAN12 TSPEAR TSPYL1 TTC21B TTC28 TTF1 TTN TUBA3D TUBA3E TUBGCP3 TULP1 TULP4 TYRO3 U2SURP UBR2 UBR4 UBXN11 UNC13A UNC13B USP17L1 USP17L10 USP17L2 USP2 USP20 USP35 USP36 USP6 USP9X VARS1 VCPKMT VCX VCX3B VDR VEZF1 VMA12 VPS16 VWA3A VWA3B VWCE WASHC1 WASL WDFY4 WDR36 WDR6 WDR86 WDR88 WFS1 WNK2 WRN WSCD2 WWC1 WWC3 WWOX WWTR1 XAB2 XIRP2 XPA XPR1 XYLB YIPF6 YIPF7 ZBTB21 ZBTB41 ZBTB7A ZC3H6 ZC3HC1 ZCWPW1 ZFAND2A ZFAND2B ZFHX3 ZFHX4 ZFP36L1 ZFP36L2 ZFYVE26 ZNF12 ZNF148 ZNF208 ZNF256 ZNF316 ZNF318 ZNF354C ZNF419 ZNF462 ZNF467 ZNF471 ZNF492 ZNF502 ZNF517 ZNF541 ZNF562 ZNF587B ZNF623 ZNF7 ZNF700 ZNF705G ZNF749 ZNF766 ZNF780B ZNF786 ZNF814 ZNF827 ZNF83 ZNF845 ZNF99 ZNG1F ZSCAN5B
